Paper: PMC6429746
Source: Rummagene, which extracts columns of genes from supplementary tables. Genes are given as human symbols even where the study used another organism, and not in the table's order.

Column: 13045_2019_714_MOESM1_ESM.xlsx-Foglio1-Unnamed_1
Caption: patients with normal PCs from healthy donors (gene lists are reported in Additional file **1**)  Table S1. List of genes included in DNA repair systems. (XLSX 11 kb)
Genes (30): ERCC6, LIG3, ERCC8, RPA3, POLD4, ERCC2, ERCC1, XRCC1, ERCC3, LIG1, POLD2, RPA2, ERCC4, XPA, NR1H2, RPA1, POLD1, CDK7, USP7, POLD3, ERCC5, XPC, DDB2, DDB1, XAB2, CETN2, POLE, ERCC6L, UVSSA, PCNA

Column: 13045_2019_714_MOESM1_ESM.xlsx-Foglio1-Unnamed_2
Caption: patients with normal PCs from healthy donors (gene lists are reported in Additional file **1**)  Table S1. List of genes included in DNA repair systems. (XLSX 11 kb)
Genes (19): SMUG1, APEX2, NTHL1, APEX1, LIG1, NEIL3, PARP1, APLF, TDG, LIG3, XRCC1, MBD4, MUTYH, PNKP, OGG1, UNG, MPG, NEIL1, NEIL2

Column: 13045_2019_714_MOESM1_ESM.xlsx-Foglio1-Unnamed_3
Caption: patients with normal PCs from healthy donors (gene lists are reported in Additional file **1**)  Table S1. List of genes included in DNA repair systems. (XLSX 11 kb)
Genes (16): FANCM, POLN, RMI1, FANCG, FANCA, FANCC, FANCB, FANCI, FANCD2, FAAP24, FANCF, BRIP1, FANCL, REV3L, FAAP100, FANCE

Column: 13045_2019_714_MOESM1_ESM.xlsx-Foglio1-Unnamed_4
Caption: patients with normal PCs from healthy donors (gene lists are reported in Additional file **1**)  Table S1. List of genes included in DNA repair systems. (XLSX 11 kb)
Genes (27): HR, SLX1A, RNF168, RAD51D, EXO1, DMC1, RBBP8, RAD54B, RAD54L, RAD52, EME2, XRCC2, MUS81, RAD50, RNF8, BRCA2, MPC1, BLM, NBN, MRE11, XRCC3, RAD51, EME1, BRCA1, ATM, RAD51B, GEN1

Column: 13045_2019_714_MOESM1_ESM.xlsx-Foglio1-Unnamed_5
Caption: patients with normal PCs from healthy donors (gene lists are reported in Additional file **1**)  Table S1. List of genes included in DNA repair systems. (XLSX 11 kb)
Genes (11): PMS1, MSH6, MLH3, MLH1, MSH3, MSH2, MRC1, MSH4, EXO1, PMS2, MSH5

Column: 13045_2019_714_MOESM1_ESM.xlsx-Foglio1-Unnamed_6
Caption: patients with normal PCs from healthy donors (gene lists are reported in Additional file **1**)  Table S1. List of genes included in DNA repair systems. (XLSX 11 kb)
Genes (7): RAD50, LIG3, POLQ, MRE11, XRCC1, PARP1, LIG1

Column: 13045_2019_714_MOESM1_ESM.xlsx-Foglio1-Unnamed_7
Caption: patients with normal PCs from healthy donors (gene lists are reported in Additional file **1**)  Table S1. List of genes included in DNA repair systems. (XLSX 11 kb)
Genes (15): RIF1, POLL, XRCC4, XRCC6, POLM, APTX, SETMAR, DCLRE1C, RNF8, NSD2, LIG4, PNKP, PRKDC, XRCC5, APLF
